Paper: PMC12335816 (part 6 of 13)
Source: Rummagene, which extracts columns of genes from supplementary tables. Genes are given as human symbols even where the study used another organism, and not in the table's order.

Column: NIHMS2099510-supplement-3.xlsx-DLAM_gene_sets-Unnamed_73
Genes (739): KIF20B, SVBP, MRPS21, RAD51AP1, SSBP1, FGFBP3, VIM, CCDC34, STRAP, COX6C, FAM111A, EMP3, SCAND1, RPA3, YWHAB, MEA1, RWDD1, FABP5, ACTG1, MGST3, COX7A2L, HNRNPC, TPGS2, CKAP2L, MRFAP1, SUMO3, COX4I1, HNRNPD, PSMA3, NSA2, TBCB, FKBP2, TXNDC17, PGD, TRAPPC1, RNF7, COX5A, COX8A, CLTA, SUMO2, YWHAZ, ATP5MC3, SOD1, NDUFA1, PGLS, NDUFB3, RNASEH2C, HES1, TPBG, CENPV, PTN, PRDX5, KDELR1, MRPS18C, PTRHD1, ZNF428, MRPL47, CIAO2B, TOP2A, HMGB3, ATP5F1C, NACA, SLC25A1, C12orf57, SNRPG, H3-3A, MRPL12, MIEN1, BIRC5, RALY, PTTG1, SSR4, EEF2, TMEM256, TRIR, ERP29, LAMTOR1, PLD3, S100A8, EIF3E, SNRPC, SGO2, ALKBH7, NDUFS8, NDUFA12, ABRACL, CKB, DGUOK, OCIAD2, CCT7, EZH2, SRM, PHB2, TECR, XRCC6, MEST, PPM1G, C1orf122, SELENOW, MLF2, NAP1L1, SRSF10, TYMS, RBP1, COXFA4, NDUFB1, GTF3A, KPNB1, TMEM106C, PFDN2, WDR83OS, CEP55, HNRNPA0, ATXN10, JUND, MAD2L1, PARK7, NAXE, PCNA, AP2M1, IGFBP2, NDUFB2, PGK1, GDI2, EMC4, TUBB2A, CD24, RNPS1, TIMM8B, SUMO1, H4C3, COPE, DCTN2, PSME1, UQCRFS1, PSMB3, ATP5IF1, ATP5MK, TMEM258, PRC1, PCLAF, TIMM13, STOML2, CENPF, PSMA4, EMC6, RNASEH2A, RRM1, TIMM10, PSMC1, NDUFA11, UBE2I, TTYH1, EBP, SRI, TPI1, COX6A1, TMA7, EID1, NLRP1, TPRKB, SUPT4H1, UBL5, SKA2, ELOB, MARCKSL1, HES6, VDAC3, SEC61G, GTF3C6, TUBA1C, EIF4G2, NNAT, PTMA, LY6E, ISYNA1, LAPTM4B, STMP1, NEFL, ROMO1, COX7C, ENO1, NBDY, VBP1, MORF4L1, RBM3, LAMTOR2, POMP, PHGDH, PSMB7, PSMC3, UBE2E3, EEF1D, SOX2, MYL6, RCN1, NDUFB7, UBE2S, UQCRQ, ACP1, SSR2, RAB13, ZCRB1, MORF4L2, HINT2, CCNB2, H1-10, NUCB2, HIGD2A, TMEM147, PIN4, CLU, CLNS1A, ECH1, EIF4EBP1, SRP9, NT5C3B, ATP5PF, MRPL34, KIFC1, NDUFB8, LSM4, H2AX, DHCR24, DDAH2, SOX11, PSMB6, GABARAPL2, CARHSP1, CLSPN, MRPL51, ATP5ME, DUT, AURKAIP1, ATAD2, H2AZ2, PPP1CC, CNN3, PAX6, BNIP3, FAU, SMDT1, PRMT1, LDHB, ST13, LSM2, OLA1, RABAC1, MRPL52, GUK1, FUNDC2, PAFAH1B3, FADS1, MKI67, KHDRBS1, ZDHHC12, HMGB1, NONO, DDT, NES, SNRPE, LMNB1, RBMX, RNF181, SMIM26, NICOL1, POLR2F, MPC2, TMEM14C, SUB1, EIF3D, NENF, FABP7, SEM1, NDUFC2, TUBB4B, MRPL21, PRDX4, PIH1D1, KNL1, RRM2, IFI27L2, TXN2, C1QBP, UBE2D2, ARPC5L, POLR2J, PSMB2, EIF1, ATP5PD, DNAJC19, ATRAID, SEC11A, PSMC5, TMEM230, CSNK2B, PSMD8, LSM3, MDH2, FDFT1, SNRPN, GMNN, PTMS, BEX1, SLC25A3, NUCKS1, CENPX, NOP10, IFT22, NME4, MRPL11, UQCR11, BANF1, ARPC1A, KRT10, DCTPP1, MTCH2, EIF3K, AURKB, SAC3D1, PSMD4, H2BC9, ATP5MJ, CENPA, PSMA2, ECHS1, ATP5F1B, HSBP1, HNRNPA1, EIF3M, FUS, LDHA, UQCC2, CNTNAP2, COL2A1, PPP1CA, CKS2, RHOA, ARL2, BLOC1S1, CDKN3, ANP32B, CHCHD2, CDK1, RAN, CWC15, BRK1, NDUFS6, GPX4, PHPT1, SRSF9, NDUFAF8, EI24, BUD31, PXMP2, MACROH2A2, TKT, GGH, HNRNPAB, NEFM, PTOV1, COX20, CCT4, CDK4, TPX2, PDCD5, PRDX1, TMSB10, TIMP1, TUBB, MDK, CBX1, LSM7, MRPL14, JPT1, STMN1, ATP5F1D, BEX3, NPM1, UQCRH, GGCT, TXNL4A, TBCA, SET, MCRIP1, PDLIM7, EEF1A1, TMEM14B, SNRPB, DYNLT1, ASPM, NASP, RSL24D1, GTF2H5, TUBB2B, TM7SF2, CENPE, MRPL41, MANF, NDUFB9, PSME2, DYNLT2B, CENPU, NT5DC2, COX6B1, DCTN3, FIBP, CENPW, RBX1, ARL6IP1, SKP1, GAP43, NME1, HMGA1, MAP1LC3B, KPNA2, CRABP2, TALDO1, SMS, BOLA3, CENPM, CALM2, EDF1, UQCR10, CHLSN, ATP6V1G1, WDR54, IGDCC3, ELOC, S100A9, UXT, SPARC, TOMM22, TMPO, NDUFS4, APRT, SELENOK, HAMP, SMC4, ENY2, CTXN1, TMEM160, NDUFC1, ATP5MC2, VDAC2, ID3, ALDOA, FBL, PGRMC1, GADD45GIP1, COA1, ERG28, SNRPD1, FXYD6, HELLS, CCNI, PSMB1, MAP1B, CENPH, AP2S1, SCD, S100B, SRSF3, NUDT1, MCM7, ATP5PB, EIF3F, NDUFA8, FKBP1A, PDAP1, PCSK1N, NAA38, GLO1, CETN2, NUCLEOLIN, MRPS15, PGAM1, GNB2, SMC2, ANAPC15, COX7A2, DLK1, SMARCB1, BBLN, CCT2, MAGOH, LSM5, SERBP1, ATOX1, HSD17B10, TK1, ETFB, ACAT2, METRN, FAAP20, HSPA8, DSTN, FDPS, ILF2, PSMB5, NDUFS5, UFC1, PSMD7, S100A10, CD99, EIF1AX, HEBP2, CCT3, CUTA, MRPL57, SNF8, CBX5, HNRNPK, SMARCA4, MZT2A, GCSH, GAPDH, SIVA1, DHFR, SSRP1, SNRPF, GHITM, CCNG1, RACK1, GSTP1, HMGN1, PSMD14, NDUFB10, COX17, DMAC1, TMEM98, ZNHIT1, NDUFAF3, FKBP3, LAGE3, NDUFS3, CSRP2, EIF3L, COPS9, PKM, HINT1, DTYMK, FIS1, ERGIC3, NDUFA2, NDUFA6, CAMTA1, MYL6B, GTSE1, BASP1, CDH2, SQLE, SRP14, NREP, CALM3, DPY30, TUFM, TACC3, ATP5MG, UCHL1, NEDD8, CHMP2A, ANXA2, PFN1, RBBP7, TUBA1A, CUEDC2, PRDX2, UBA52, DRAP1, RTRAF, ARLN, ATP5MC1, STUB1, BTF3, PDIA6, RSPO2, JTB, NUTF2, UBE2C, AHCY, ZWINT, PPIA, EIF3H, CYC1, SLIRP, NABP2, MRPL20, VPS29, OSTC, GINS2, AKR7A2, LAMTOR5, SNRNP25, ATP5F1A, TMEM97, TUBA1B, PPIB, PFDN4, EIF1B, PEG10, MRPL54, DNAJC8, NDUFAB1, PSIP1, HMGCS1, PPP2R1A, TPM3, HES4, GTF2A2, EIF3I, TSC22D1, PPDPF, POP7, SPCS2, DCX, NDUFV2, NDUFS7, LTAP1, POLR2I, MICOS10, SLC25A6, TRAPPC2L, DAD1, POLR2E, HMMR, SAP18, SNRPB2, TMSB15A, RNF5, HMGB2, NUSAP1, ATP5PO, POLR2L, SLC25A5, SOX4, PCBP2, SEC61B, VKORC1, TXN, PEBP1, NOVA1, UBB, H1-3, IDH2, UBE2L3, PRXL2A, S100A13, PLAC8, IMPDH2, C19orf53, POLR2K, BAX, NDUFB6, CKAP2, CRABP1, YBX1, NDUFB11, MRPL9, VDAC1, ANAPC11, MGST1, PRDX6, RANBP1, RHEB, KDELR2, METTL26, RCN2, PTGES3, CCNB1, SNU13, EEF1B2, HDDC2, METTL9, ODC1, CDCA3, FZD3, DCXR, POLR2G, NDN, PRELID1, MAD2L2, YWHAE, ARL6IP4, HMGN2, ANP32E, POLD2, ZIC1, MLLT11, RNASE2, PPP1R1A, ESD, OST4, ATP5MF, PRDX3, CKS1B, NHP2, COX7B, BSG, EIF5A, CALM1, CDC20, HNRNPDL, PHB1, YWHAQ, ERH, PFDN5, EIF3G, NDUFB4, CCNA2, PPP1R14B, H2AZ1, ID1, CFL1, HMGN3, CCDC167, PPA1, SF3B6, CNIH4, PIN1, COA3, SNRPD2, SFPQ, STMN2, PSMA7, DYNLL1, NR2F1, FKBP8, GNG5, HDAC2, COX5B, SNRPD3, SF3B5, MZT2B, GLRX5, DEK, CIRBP, SPCS1, PFN2

Column: NIHMS2099510-supplement-3.xlsx-DLAM_gene_sets-Unnamed_74
Genes (603): LATS2, CD63, ARF3, SH2B3, B2M, JMY, HCLS1, RHEB, MYDGF, ARL6IP5, WASHC3, SELENOH, DYNLT3, ATP5IF1, LMAN2, CLDND1, SPCS1, RAP2C, ATG3, NMRK1, ATP6V0E1, KIF1C, CAPN7, CST3, CISD3, ENOPH1, SERF2, CWF19L2, FER, NDUFC2, C20orf96, ATP1B3, EEF1D, TNFAIP8, CHMP1B, CASP1, NDUFA11, INTS4, P4HA1, MINDY2, UBE2N, TRA2B, THOC7, GPBP1L1, IFI27L2, TRPM7, CREM, ARHGEF3, TRUB1, GNPNAT1, SUMO1, LGALS1, QDPR, ATAD1, NFATC2IP, MRPL34, OSER1, HLA-DQA1, GNB1, GSTZ1, NAPA, FTL, EIF2AK1, HSPA1A, C1QB, MRPL48, UQCR10, PTEN, ATP5MG, HLA-DRB1, PSMD1, DCBLD2, KCTD12, TSSC4, RBX1, MAP3K13, FRYL, SMIM15, CDC42BPA, RNASE6, PET117, SDHC, PDZD11, COX6B1, DYNLRB1, SSU72, STOM, ZPR1, EDF1, LPCAT4, TPI1, ARL16, AKIRIN1, ALDOA, HNRNPK, SERP1, NINJ1, HLA-DRB5, PARVG, SERPINH1, MRPL41, UBXN6, UBC, STN1, APOE, ATP5PO, NSD3, UBE2D2, MAP3K8, GNA15, GID8, ADA2, DARS1, PRDX6, APOC1, RNF7, SNRPE, TUBE1, IGSF21, ADORA3, MORF4L1, LPCAT1, CYCS, GUK1, RAD21, PER1, STT3A, TTC14, TES, VDAC1, SCARB2, POLR2J, GPATCH2L, TST, SNAP23, PM20D2, ABRAXAS2, TOMM7, SNRPG, NDUFV1, VAMP8, PPIE, UFM1, OAZ1, SLC38A6, EIF4A1, S100A11, CFD, AURKAIP1, FKBP1B, YAF2, IRF2BP2, VSIG4, COX7A2L, ATP6AP2, LIPA, IFITM2, PRDX4, ING3, FAM50A, APRT, F8, CNOT4, RAB11B, PFN1, DR1, RHOG, TM9SF2, NDUFA2, TOR1AIP1, GSN, POLN, CHURC1, N4BP2L2, VMO1, PYCARD, OS9, LTA4H, MVB12A, MR1, CCT3, SEL1L, COX6C, C1QC, ITM2B, CCNG1, SNRPD2, PPM1F, TMEM208, PRPF6, CALM2, JDP2, RAB1A, DYNLT1, FSCN1, NSMAF, DOCK10, CISD2, MS4A6A, NDUFAB1, SUMO2, CCDC171, TRMT112, PIK3C2A, ANAPC11, GTF3A, IRF3, BTG1, UAP1, TRABD, SF3B6, TGFB1, OGFR, H3-3B, NFAT5, RACK1, STAT2, IL13RA1, C1orf162, NOP10, NFE2L2, PNRC2, TRIM69, ENTPD5, KPNA2, CCDC112, CD68, CNPPD1, UBE2I, TXNIP, ZNF334, LGALS3BP, EBPL, BCLAF1, AIP, ITGB2, GTPBP10, MLEC, VIRMA, SOD1, HNRNPC, WAS, VAPA, CHORDC1, TRIM41, PMPCB, TMSB10, HLA-DMA, SELENOP, VCF2, ATP6V1B2, GALNT10, NDUFS6, NOAZFP, CYBA, CARD8, CAPRIN1, RSRC2, COX7A2, TXNDC12, OST4, HSPA1B, EEIG2, TREM2, METTL23, SKIL, RNF114, PRELID1, SNRPC, TIMM21, STK38L, PPID, JUNB, ACP1, HMGB2, NDUFB10, MSN, DIPK2A, MTPN, PPP1CA, HHEX, DPYS, ATP5F1E, PSMA2, FCGR2A, EHD4, TMEM14C, CALHM6, NDUFB9, COPG1, NDUFB5, YBX1, HERPUD1, TMEM126A, SAMHD1, ZNF121, ORMDL2, SUSD3, DNMT1, POLR2K, GNB2, REEP3, POLR3GL, SRP14, TMED2, GNPTG, ZNF511, MIB2, SAE1, COPS9, MYL12A, TTC1, HSPB1, UBE2V2, MRPS2, DNAJA1, DNAJB1, CNPY3, PJA1, TSPO, SZRD1, SPECC1, MAPK14, NELFB, RNASET2, ERCC1, PTMA, LMAN1, UGDH, RBP7, RNF5, HDAC1, UQCRC2, TMX2, ACTB, POLR2F, ABCC10, BST2, RTN2, HIKESHI, CD14, ELP3, PPP2R1A, CCDC107, JPT1, ANAPC16, AZI2, GSTP1, ZNF428, EIF3G, LAMTOR4, DMAC2, YDJC, COX7C, FBXW7, ZFAND2A, UQCRQ, SPCS2, PDE1B, PPIG, YIF1B, IVD, PHIP, YIPF6, COA3, WBP4, HNRNPH3, FCER1G, KRT10, UBE2A, FKBP4, NUDT9, BASP1, RGL2, MED21, IDH1, ITGAE, METTL9, PAPOLG, FPGT, RAB7A, HPS1, CACYBP, MYL12B, SQSTM1, RBM8A, SLC38A2, ADIPOR1, RABIF, HSPA4, SLC2A5, EIF4B, ARHGDIA, SWAP70, GHITM, RAB14, PTGES3, GPX1, EI24, UBB, EID1, HACD4, VKORC1, MGST3, EEF1A1, PA2G4, EMC4, TALDO1, SRP19, EMC6, CIC, PGLS, TSC22D3, CDK2AP2, SYNGR2, CCDC40, CHCHD4, IL6ST, SLC1A3, PRDM2, SESN1, THAP2, HSP90AB1, PSMD2, MDH1, UGP2, HNRNPLL, DPY19L1, TMSB4X, PGGT1B, CD47, YTHDF2, M6PR, DPM1, NDUFAF2, ATP5MC2, AIF1, ADD1, S100PBP, CD74, IDH3G, TRIR, ACAA2, SLA, GPX3, POLR2E, ANG, DPH3, CD164, MYL6, KRABD4, COLGALT1, RALY, COIL, PSMA7, NDUFB11, FTH1, MAP4, MAX, SMARCAL1, CFL1, CSTB, TMA7, MIF, SMARCA5, ALOX5AP, DHRS7, COXFA4, TMEM59, POFUT1, ISCU, SNRPB, TMEM258, NCBP1, TM2D3, CDC123, JTB, PILRA, TCEAL1, NUTF2, FAU, LST1, CRYBB1, MORF4L2, NDUFA1, CXCL16, IL16, EIF4A3, SKP1, RGS2, NCOR1, STXBP3, NDUFS8, STX10, IFITM3, TADA3, COMMD6, HLA-DRA, FBXW2, HDAC2, ACAT1, ARHGAP5, NOL7, SCPEP1, SYVN1, FGFR1OP2, UQCR11, GBE1, SH3BGRL3, HLA-DPB1, PDCD6, PSMB3, C1QA, CALM3, HLA-DPA1, ADCY7, PRR3, DDX52, SRM, PFDN5, PDPN, UBXN1, EML1, NME3, MRPL9, BIRC6, MGAT4A, PHPT1, NBN, COX4I1, GADD45GIP1, SLC25A6, CALCOCO1, KBTBD3, PCBD1, ASTN2, NDUFA6, PCSK4, IMPDH2, GOPC, PSMC3, DOCK8, VBP1, PRKAR1A, COX7B, METTL1, VAMP1, ZNF821, MRPL2, MPZL1, MPLKIP, KLRG1, ACTG1, NHP2, SPI1, SLC39A1, ABI1, EMP3, METTL21A, FKBP3, RGS1, RAB3GAP2, UBA52, BCO2, CTR9, AP2M1, YWHAH, RAB2A, YWHAQ, DUSP1, ARFGEF1, SERPINA1, NPC2, FXYD5, POLR1E, EIF4EBP2, SIGLEC7, HSPA6, SYNGR1, RANBP2, DNASE1L1, WRAP73, CELF1, MAD1L1, EIF1, COA4, ABRACL, LAT2, COMMD7, NCOA1, PCBP1, LSM14A, S100A4, XRCC6, TYROBP, NDUFS4, NR1H3, COPRS, MRC1, PYURF, SERTAD1, HIGD2A, PIGT

Column: NIHMS2099510-supplement-3.xlsx-DLAM_gene_sets-Unnamed_75
Genes (84): C12orf42, UACA, MT3, IGF1R, GPM6A, LSAMP, CADM2, NRXN1, PCDH9, PID1, NRP1, GRID2, PRKG1, GABRB1, CEMIP, NAV2, TPCN1, ARHGAP21, MAP1B, CDH20, ERBB4, LRRC4C, THRB, TMEM71, SORBS1, SLC38A1, PARD3B, GPAT3, AFF3, FOXP2, TIAM1, MBNL1, MAMDC2, NCAM2, PLXDC1, NRG3, SLIT2, CTNNA2, PPFIBP1, DPP10, RSRP1, TVP23A, WLS, CNTN1, ADCY2, PRDM11, THSD4, ZBTB20, DCLK1, PPP2R2B, ADGRV1, CXADR, ADGRL3, FUT9, CADPS2, STON2, MRC1, CDH23, DOCK5, FAM177B, TBC1D4, ZEB1, ADGRB3, CDC42BPA, PDE4D, NR3C2, FOXO1, DGKB, LRP1B, FOXP1, PICALM, RORA, NALF1, PGM5, SSBP2, ZNF710, MAGI2, NFIA, ABCB1, GPC6, CACNB4, DCLK2, NPAS3, UNC5C

Column: NIHMS2099510-supplement-3.xlsx-DLAM_gene_sets-Unnamed_76
Genes (162): SLC1A3, SPATA6, KCNQ3, DCAF6, TLR2, PDE3B, ALPK3, S100Z, TGFBR1, SLC2A5, SLA, RRBP1, HRH2, RNF149, NLRC5, SAMSN1, C3, PADI2, DTNBP1, CUL1, IGF2R, ALPK1, PYGL, TRERF1, TYMP, CPA6, MX1, RASSF2, GLDN, CACNA1D, CHST11, WARS1, CENPP, HIF1A, OLR1, ELL2, SIGLEC10, PPARG, RGS1, LIMK2, LRRK1, TSPAN14, HCLS1, GK, HIPK2, PPARD, ARID5B, SH3TC1, RAB31, IL17RA, JDP2, TBC1D14, PTPN2, RUNX1, TMEM163, DDX21, FLVCR2, HDAC4, MSR1, PSMA1, BIN1, WNT2B, ETS2, ZBTB16, KCNIP1, SAT1, STAT3, CPM, PSTPIP2, LIMS1, SP100, ARHGAP26, ALOX5, REL, RHBDF2, CD163, IFNLR1, NCK2, ARHGAP25, MB21D2, ITGAV, ITPR1, SDK1, STAT1, MCF2L, DSCAM, TMED8, CD226, KBTBD12, FMNL2, HEG1, TBC1D8, ADAMTS17, CPEB4, HIVEP3, USP53, ATP11A, IL4R, SCFD2, NIBAN1, PRKCE, SUSD1, CHSY1, BACH1, LCP2, SCIN, BCL6, SH3RF3, MLXIPL, SLC25A37, EPSTI1, KLHL2, SOCS6, CTSB, FKBP5, TBC1D16, RPS6KA2, FCGBP, SRGAP3, POU2F2, XYLT1, E2F3, SIPA1L1, ETV6, ACSL1, RASSF4, SYTL3, RB1, SEC14L1, IPCEF1, SIPA1L2, LAP3, SLC11A1, IL1RAP, SSH2, PDPN, GAREM1, DENND3, SHISAL2A, SPP1, NAIP, FMN1, PHC2, ANOS1, HTRA1, FAM110B, ADGRE2, LDLRAD4, PARP9, ACER3, KLHL6, PARP14, CLEC17A, MX2, MPZL1, RTTN, CDK6, DPYD, CACNA1A, JAK3, VSIG4, SPTLC2

Column: NIHMS2099510-supplement-3.xlsx-DLAM_gene_sets-Unnamed_77
Genes (175): PCNX2, IFRD1, MCF2L2, ID2, DAB2IP, PTPN14, PRDM11, CDKN1A, CLEC17A, IL15, AZIN2, UBE2D2, KCNIP1, FAM110B, GPR183, PREX1, H2BC5, ANK3, KLF6, JDP2, PALD1, PLAC8, HIF1A, KIF26B, GRID2, SORL1, SSH2, C3, TRERF1, HSPA1A, ARHGAP15, JAZF1, TNFRSF1B, TIAM1, CCND3, SLC8A1, PDE4B, PDK4, IER2, HLA-DRA, TENM4, VASH1, BCL6, CACNA1D, CAMK1D, INPP5D, H2AC6, ST6GALNAC3, HLA-DRB5, SRGN, HSP90AA1, RASGEF1C, RHOB, TANC1, DOCK5, HLA-DRB1, SH3KBP1, ANKRD44, FOS, SPON1, ARHGAP24, SPNS2, HSPA1B, GLUL, DENND3, LRRK2, CTSB, SLC2A3, ADAM28, OLR1, ST6GAL1, MSN, ZFP36L2, FOXP1, ELOVL5, HK2, QKI, ACSL1, DOCK4, JUNB, ZFP36L1, WIPF3, UBC, HEATR5B, SLC7A5, CIITA, PELI1, HLA-DQB1, SAT1, BTG2, FAM149A, HERPUD1, RGS16, CD83, PLA2G4A, SERPINE1, JUND, CD69, HAMP, ACTB, CH25H, SGK1, PFKFB3, TAGAP, DDIT4, B2M, HSPH1, CD74, OXR1, FAM117B, NEDD4L, PRKAG2, SIPA1L1, GALNT2, TMSB4X, RTN1, FOXP2, PICALM, SLC2A5, B3GNT5, TXNIP, SYNDIG1, PRAM1, SPP1, FTH1, TFRC, NAV3, STK17A, MACROD2, PLCG2, NFKBID, EML1, H2BC18, NOS1AP, CLEC7A, HSP90AB1, BHLHE41, HLA-DPA1, TTC7A, TAL1, C12orf42, LRRC4C, RGS1, RUNX2, ABCC4, H1-4, JUN, CYRIB, KHDRBS2, LMO7, ITPR1, IRF8, FCGR2A, ADGRB3, NCF1, PADI2, APMAP, H1-3, KHDRBS3, HSPB1, NAMPT, SERPINB9, PTPRM, SKI, SHISAL2A, CEBPD, PELI2, P4HA1, H3-3B, ZFP36, DUSP1, CPA6, HLA-DPB1, IER3, STRBP

Column: NIHMS2099510-supplement-3.xlsx-DLAM_gene_sets-Unnamed_78
Genes (408): TRPM7, COLEC12, FTL, ACOT11, MAP3K2, HOOK3, MS4A4A, ATP1B1, RAPGEF1, CHSY3, PARP12, SLC11A2, PTPRG, EIF2AK2, ATP1B3, CDR2, GSAP, PDE4B, SLC47A1, PDE8A, APBA1, FKBP5, BTG1, SNX30, RASGRP3, SCARB2, TMEM51, ATG7, NR3C2, ARHGAP24, PLXND1, PRKCE, SH3BGRL, SPATA7, TANGO2, TPRG1, ATP6V0A1, PTK2B, IFI44L, LITAF, OLR1, SCIMP, MSR1, MBNL2, MX2, MR1, DRC8, ARID5B, PEAK1, SLC38A6, ABCC5, AGAP1, TMCC1, CNTLN, PLD3, GBE1, MCOLN1, APOE, RALA, ZEB2, PID1, AGAP3, GAS2L3, MGLL, CPVL, PARVG, GSDME, IQGAP2, FAM20A, GRK3, ACYP2, LTA4H, CREG1, LRRK2, ACER3, FHIT, ADGRD1, ANKRD6, PDE7B, MGAT1, GNA13, CPM, B4GALT1, THEMIS2, EPS15, SAMD4A, DOP1B, TANC2, TNFRSF14, STX7, GPNMB, FAM20C, FTH1, UNC13B, TFRC, DPEP2, DSCAM, BNC2, NPL, SLC22A23, NAGK, ATXN1, SERINC5, IQGAP1, RAB20, SLC2A13, HIF1A, PPFIBP2, ZBTB16, VPS8, IMMP2L, TRAF3, LCORL, BMP2K, PARVB, SAMD12, WDSUB1, NAP1L1, ATG16L2, SPART, MINK1, KCNAB2, NRP1, FMNL2, MS4A6A, GTF2IRD1, MYO1D, BICD1, CEMIP2, RASSF3, EDA, PER1, PLEKHA2, CREM, SDCBP, HERC5, KLHL24, STX3, PIK3IP1, PATL2, CD84, SAMD9L, ITGAX, VWA8, SCARB1, CTSB, SQSTM1, SPIDR, DENND4C, PLA2G7, SOAT1, MPP1, FNDC3B, CPQ, DPYD, KLF7, PECAM1, SERPINE1, AAK1, UBXN2B, FPR3, ATP6V1C1, WWC3, PRKAG2, SRGN, PRKN, STARD13, RALGAPA2, FRMD4B, NADK, MCUB, IFI44, PPARG, HERC6, MYO9B, CDCP1, GRAMD4, XYLT1, P2RX7, RGL1, HPS4, HERPUD1, CYSTM1, CD163L1, XAF1, TPCN2, PCSK5, MERTK, EPHB1, RABEP1, NHSL1, UBASH3B, TMEM144, THRB, TSC22D1, FGGY, PPM1H, DOCK1, TTYH3, SORBS3, PCGF5, ZNF331, GAS7, IL10RA, RNF13, ANKRD10, SWAP70, EYA2, TIMP2, MICU1, GPATCH2L, CCDC91, TEC, CYRIA, PGBD5, SEC14L1, MAFB, GYPC, OSBPL3, SIGLEC1, RBM47, MAFG, CXCL12, IGF2R, UGCG, TENT2, MDM2, PDGFC, LRP1, HRH1, IGF1R, CPA6, REV3L, TSNARE1, AP2A2, EPSTI1, SGK1, HPCAL1, KCNJ5, RAD51B, ESR1, PDE3B, DNAAF9, C5AR1, TBC1D16, GPD2, SMS, RASGEF1B, SH3RF1, SLC7A8, ASTN2, NMD3, WIPF3, MBP, HIVEP1, TRHDE, LIPA, FLVCR2, STAT1, IVNS1ABP, FMN1, PELI1, CRYL1, SCIN, ANKRD12, TMEM117, TTC7B, PDGFB, DOCK5, MX1, NAALADL2, ENOSF1, DTNA, IL15, ABCC3, ELL2, GCLC, RHOQ, RSAD2, TNFAIP2, AXL, RENBP, CADM1, PNPLA7, FNIP2, NOTCH2, FCGR2A, PILRA, SGK3, DMXL2, GRAMD1B, PLCL1, RNF130, SLC36A1, EVA1C, KLHL6, CD44, MAN1A1, PDK4, NAMPT, KCNMA1, SUPT3H, MYO5A, FRRS1, CPNE8, MFHAS1, BNIP3L, MOB3B, P2RY8, ERN1, BLVRB, TXNRD1, PLSCR1, SHMT1, MFSD1, ITGA6, MANBA, CLCN7, ARHGEF10L, APOC1, RNF144B, GPR155, SLC37A2, ZCCHC2, RAB27A, EEPD1, ZC3H12C, GGA1, SLC11A1, SUSD1, DUSP16, TPCN1, ZFYVE16, NAV2, RNF135, CYTH1, TRIM14, FOXO3, PDE4DIP, MAMDC2, TNFSF13B, SPIRE1, CEBPD, MXI1, RBPJ, ZNF438, MYO1E, HIBADH, SNX24, ACSL1, FAM110B, MTSS1, SPATS2L, DUSP10, SLC18B1, ITSN1, MCTP1, NRP2, PPARGC1B, MITF, OSBPL1A, ZNF804A, TLR5, SLC2A9, SAT1, ASAP1, CTSL, ASAH1, ABHD2, PSAP, SGPP1, CENPP, LGMN, PPM1L, DDX60L, ABCA1, CTIF, AKR1B1, GK, TENT5A, CDK14, CYP27A1, VMP1, SLC1A3, IQSEC1, ANOS1, ST3GAL1, SRGAP3, GPRIN3, WDR91, PLXNC1, ARHGAP18, CERT1, PDCD4, FGD6, CD163, DIP2C, SH3PXD2A, NQO2, ARAP1, CFLAR, CD83, NBPF1, MTHFR, HGF, FARP1, HSD17B4, TXNIP

Column: NIHMS2099510-supplement-3.xlsx-DLAM_gene_sets-Unnamed_79
Genes (600): DDIT4, C9orf72, SNX9, FPR1, RIN2, NR4A1, PKM, SYNJ1, PRDM1, UBASH3B, PIK3R1, TYMP, EIF1AX, ELL2, STK3, PTPRO, SPATS2, C3, RILPL2, RTTN, ATP1B3, STX11, LCP2, EPB41L3, IER3, SRGN, PTPN2, AZIN1, RAB1A, LYRM4, SDCBP, FTH1, IFNGR2, RASSF5, PLA2G4A, PDE4B, QKI, PABPC1, EML4, BCL6, SBF2, NCOA4, SOCS6, MAP3K8, SLC1A3, SNX8, TMEM131L, PPA1, TNF, SAMSN1, NR4A3, SPIRE1, FMNL1, SCYL2, FGR, SPATA6, ZNF277, ATF5, CHST11, NRP2, LARP4B, RAB20, CH25H, IL10RA, VPS37C, ARHGAP26, TCF4, B2M, VASP, RANBP9, SEC14L1, NAMPT, NABP1, SEC16A, ANK2, CLIC4, TNFRSF10B, ATP11A, RLF, UBE2D3, TAGAP, CEP170, IL1RAP, GRB2, CD40, TBC1D8, C5AR1, GRINA, CD163, LIMD1, GRAMD1A, SCIN, NFE2L2, KLF7, PEA15, IRAK3, TIPE3, ABI1, LCOR, ELOVL5, HNRNPC, GALNT7, ARHGEF10L, TPM4, PDIA3, ZC3HAV1, ALAS1, TNFAIP3, SLIT2, CUL1, DDX50, NADK, CYTH1, VOPP1, JUNB, TMEM176B, VSIG4, GNB1, TNIP1, FCGR1A, ANKRD10, RAPGEF1, CD58, TTYH3, AP1S2, RBM47, PLAUR, ZMIZ2, TFEC, CHD1, ZNFX1, RASGEF1B, BTG3, WTAP, CTSB, NEDD9, HUWE1, PARP14, PITPNB, KANSL3, PIM1, RASSF2, CCL4, ICAM1, SYAP1, RAB8B, NUP58, AGFG1, DUSP1, HS2ST1, ZBTB11, RGS16, H2BC18, LITAF, ABL2, BTBD19, SKIL, PGS1, P2RX4, DTNBP1, JDP2, CEBPB, MILR1, TRA2B, TTC7B, FOS, FNDC3B, DAPP1, EHBP1L1, ACSL4, PRKACA, ZFAND3, TICAM1, STX4, CAPZA1, SPPL2A, CAMK2D, HDX, EGR3, BASP1, CREM, CLEC7A, PPP1CB, TRAFD1, FKBP5, SGK1, OXSR1, CD14, NFKBIA, SIRPA, EIF4E, FMNL2, IVNS1ABP, VPS37B, ARHGAP12, IPCEF1, INTS6, ATP6V1B2, GBP2, KLF6, MINK1, ANXA5, TMSB4X, SUSD1, NFAT5, CD83, FTL, AMPD3, CCL3, NUMB, ACTR3, NFKBIZ, CYRIA, RAP1A, NFKBID, HERPUD1, PLA2G4C, BAZ1A, RASSF4, NR4A2, MYO1E, CCL2, TBC1D17, VPS26A, ATP2A2, SLC11A2, HLA-DRA, LAP3, PHF20, RHOB, ACTB, MTCH1, XBP1, UGCG, ADGRE2, FNIP2, ATAD2B, SRSF4, CHSY1, SAMD4A, DHX15, FAM107B, ST3GAL1, SMAP2, C5AR2, ARL8B, PDE3B, CTNND1, KMT2E, UBR4, CFLAR, CCNL1, WSB1, TGFBR1, RAB22A, GOLPH3, NPL, HLA-DRB1, HIPK3, B4GALT5, KDM6B, ANKH, GNB4, ATG7, CAST, ITGAV, PITPNA, UBAP1, ETS2, PDK4, UST, SLC2A5, ZNF267, ENO1, GOLGA4, HCK, ZFP36, PPARD, CLEC5A, RELB, CEMIP2, PSAP, ADAM9, UBXN2B, FOSL2, IKBKE, SPP1, MB21D2, MSR1, FERMT3, TM9SF4, PDLIM5, PNRC1, SERPINE1, MTMR14, SLC7A1, SPAG9, TRAF3, RAPGEF2, PTP4A2, SLC20A1, RBPJ, SLC43A2, IL4I1, TAMALIN, PAG1, FCGR2A, ALPK1, DUSP10, PRKCH, SRC, PLK3, SIK3, HIVEP3, APLF, DPYSL2, ANKRD22, ACSL1, IL21R, EHD4, RELT, PSEN1, RAB5A, LPCAT1, ENPP1, BCL2, ARPC2, ASXL1, NSMAF, CCL3L1, MPP1, PCNX1, EPS8, PPRC1, ARHGAP25, TP53BP2, NFKB2, PIK3AP1, ATP1A1, ZNG1B, ZC3H12C, CTSH, STAU1, SLC16A3, LILRB1, GADD45B, PPP1R12C, SPTLC2, PTPRC, HLA-DQB1, CHMP4B, NAP1L1, UBE2J1, HK2, SH3RF3, COPA, TPT1, GNA12, HLA-DPB1, TFRC, P4HA1, CCL4L2, CSRNP1, CHSY3, ATP6V0A1, TNFRSF10D, ARHGEF7, IRAK2, SMAD3, THOC1, BCL2L1, LONRF1, FHOD1, ZNF331, THEMIS2, BRAF, SAT1, PLA2G7, FLVCR2, ARID5B, SERPINB9, LYN, ANTXR1, CDKN1A, USP9X, GRK3, GAS7, SLC7A5, RTN1, ETV6, NLGN4Y, MCTP1, YBX3, NUP153, NECTIN2, PARVB, ARF4, DENND5A, PLEK, RNF144B, PPARG, FBXW11, GPR132, USP10, IRF1, ARAP1, PER1, B3GNT5, CDC42EP3, HIVEP1, ZFP36L1, CDK6, TBC1D30, CPEB4, RB1, LIMS1, PNKD, C3AR1, DUSP16, UBA6, PRR5, PLXND1, AGO2, IKZF1, IFRD1, HLA-B, FCGR3A, TNFAIP2, ELF1, STK40, PGK1, RNF122, KHDRBS1, BTG2, FAM53C, EEF1A1, RAP1B, H3-3B, BHLHE41, JAK3, EBI3, IFNLR1, ECPAS, CD74, TANK, E2F3, SH2B3, FAM168A, ZBTB46, ARHGAP31, AHDC1, GNAS, PDPN, GLS, NCK2, USP36, OLR1, GK, LRRC8B, DSE, GGA1, TASL, GCH1, SIN3A, REL, MAT2A, TYROBP, ATP6V0E1, TPM3, RUNX1, PEAK1, NLN, RAB27A, PDGFA, RCOR1, ELL, TLR2, SMCO4, LIMK2, HLA-DQA1, RAB31, GAB2, GCNT2, PSTPIP2, FCER1G, RPS9, RGL1, IER2, RGS1, PTPN12, POU2F2, ARID5A, PHACTR1, RNF19B, TMEM165, RHEB, CHD2, GPBP1, PDGFB, SLC25A25, NUP98, MAP2K3, HIF1A, IL4R, ARHGAP20, TSC22D2, PELI1, RCC2, FCGBP, NFKB1, PDE8A, STK10, KLHL5, COPB1, PANX1, CTSZ, EPSTI1, DDX3X, SQSTM1, WDR91, TP53, STAT3, SWAP70, MYO1G, BCL2A1, LARGE1, MCL1, DLGAP4, MALT1, SBNO2, ACVR2A, SPI1, UBE2E1, NCF1, KIFC3, MAGT1, CD53, CYLD, DENND3, IRF8, HLA-DRB5, MYOF, MED13L, GNA13, MAPKAPK2, IL1B, KLHL6, ACER3, B4GALT1, LACTB, M6PR, NIBAN1, SUSD6, GPD2, WARS1, ADGRE1, EPB41, HAMP, BID, TOM1, VMP1, MTHFD2, CDC42SE2, AGAP3, DIAPH1, XPO6, GPR183, VAPA, CD276, SH3GL1, PTPN1, DRAM1, ADAMTS17, SLC2A3, FLT1, PADI2, OTUD1, ATP6V1C1, GLUL, ZHX2, PLSCR1, PTPRJ, AFF4, LYVE1, MCF2L2, MAPK6, IL1A, SIPA1L1, GSPT1, HSD17B14, FCAR, CYRIB, ATF3, DDX21, ETF1, SLC25A33, RHOQ, KSR1, HIVEP2, PLEKHM2

Column: NIHMS2099510-supplement-3.xlsx-DLAM_gene_sets-Unnamed_80
Genes (874): RBBP4, HNRNPL, MRC2, SMC4, LMNB1, MTREX, LIG1, OLA1, PKM, RPA2, TPGS2, RBBP7, FAM168A, KIAA0825, EXOC6, C1orf159, TXNL4A, G2E3, HLCS, DESI2, MACROD1, KIF15, ANKRD36, MPHOSPH9, RPRD1A, SEPTIN9, STRN, HAUS6, RPA1, DDX55, TRA2B, PCGF6, TANC1, PLAC8, SERPINB9, ZNF519, CDC7, CENPP, BRI3BP, RAD18, CCDC18, MSH6, GSTCD, EHBP1, PCBD2, FAF1, SLC25A16, ARL6IP6, SSR1, PATL1, FAM135A, NOM1, RNASEH2B, AGO2, WDR62, CFDP1, WNT5A, AMOTL1, MMS22L, OXCT1, SHQ1, CHCHD3, POLR2A, UGP2, XYLB, TPX2, PGCKA1, USP49, UHRF2, KLHL22, KCNMB3, LDAH, MRPS25, SPHK2, STK3, ACTN4, TDP1, AGBL4, NUP58, NUP88, RNF145, SCD5, PPARD, POC1A, SFT2D2, WDR27, CX3CR1, CEP78, DHRS4L2, FAM111B, CGGBP1, BRIP1, LRMDA, ZNF678, LIN54, KIF11, PTK2, FARSB, POLD3, QSER1, TBC1D31, NUP107, RPS6KA5, MICA, CORO1C, RAD54L2, UBN1, AGAP1, ADGRG5, RFX2, MLH1, DSN1, ASCC3, ZC4H2, RB1, NOD1, FANCI, CMSS1, ANLN, STK32B, DTL, PCCA, POLE, SMC6, YPEL1, DDB2, DIAPH1, STEAP3, E2F3, SMAD6, PPP2R3B, SCLT1, CEP128, TNS3, SCFD2, MS4A6A, HS2ST1, SIPA1L1, PTPN7, TRIM24, SMYD4, TTLL5, KIAA1328, CENPE, KIF4A, COG5, SLC8A1, HAT1, USP10, ANKLE2, ATL3, SLC7A6, ZNF718, C21orf58, ZNF107, FOXP1, C12orf75, ECD, CPSF3, USP1, CDIN1, PKD2, CBX5, DZIP1L, STIL, KAT7, SFMBT1, NIBAN1, ENO1, NSD2, NCAPD2, ORC3, POLA1, CTCF, TAPT1, SUCLG2, SMYD3, TTF2, ANP32B, XPO1, PAXIP1, DHX9, NUP205, SPTLC1, MTHFD1L, RFC1, INTS7, FAM185A, MCM9, ZNF704, HTT, RNF168, CKAP2, KIF2A, STAG3, SMARCA2, SNX10, CLYBL, PPP5C, NONO, KLF12, ATG10, IMMT, TRIOBP, CIP2A, MYEF2, NUP153, ERI2, ZNF276, ATXN2L, CD69, DRC8, PPIP5K1, H1-3, SLBP, TRIM26, LARS2, AATF, GUSB, CASP8AP2, TULP3, ATAD2, INSR, TRAF2, HPRT1, APOLD1, SHCBP1, CFAP44, CBFB, MRTFB, CACNA1D, NUF2, SIMC1, STK24, BAZ1A, XRCC5, CENPI, DOCK3, TUBGCP3, PBX3, MASTL, ZNF85, TRIM13, RABEP2, SMCHD1, SMPD4, LARP1B, INCENP, TATDN1, ST7, SH2B1, SPATA6, RAD51AP1, EZH2, FANCC, MCUB, GPSM2, MAGI1, PSIP1, WAPL, NDUFAF6, MBOAT1, ITGB3BP, ITGAV, BDH1, CNOT6, PHIP, MYBL1, ABCD3, HK2, PPM1D, COG4, WRN, INTS9, RNF157, FBXO4, LRP8, ILF3, TOP3A, CHD4, ASPH, RIF1, BLM, CCND1, RCC1, TOP2A, RBFOX2, PRKCD, SAE1, PLCXD1, MCMBP, PTPN14, RAD54L, CPAP, SFI1, SPIDR, UTRN, OTULIN, SCML1, ZNF273, CCDC73, TIMELESS, HIP1, HSD17B11, H2AZ2, IARS1, ERI1, SGO2, P4HA1, CEP152, CERS6, ALMS1, SCMH1, KANK2, MYO19, UBE2E3, ZGRF1, UGGT2, MTF2, WWOX, CEP250, PHTF2, IQGAP1, NUP155, UBTF, SCAI, ATRNL1, PHTF1, MGMT, DENND3, CD300A, CABIN1, CNTROB, RBBP8, SP140, PDE7A, MCM4, DPH6, TOP6BL, GTSE1, ZNF100, IPO9, MCM6, ANKRD36C, PRKCA, AP3M2, PCBP3, TNFSF10, ZBED4, KIAA0586, DOCK5, WDR76, USP31, EFL1, ZNF43, TM7SF3, ELMOD3, MAST2, TRPS1, VSIG10, ALDH7A1, PTMA, ELF2, MRE11, PTBP1, CNTLN, GFPT1, RRM1, MTBP, SMC2, PHF19, PARP1, KHDRBS2, NUP37, ZRANB3, NCAPG2, RHEB, NPAT, PCMT1, SKA2, TTC39C, SHLD2, STMN1, QTMAN, ZNF680, NFIC, NDC1, FUCA2, MGME1, H1-4, CTDSPL, BUB1B, PPP1R12B, RASAL2, CPLANE1, SFXN5, BARD1, LIN52, SFXN1, VPS13A, CUX1, MCM3, HAMP, DNMT1, WDFY2, GLUL, CEP97, TAF1B, DENND1A, DROSHA, KNTC1, SPAG16, RTN3, ACADM, TSPAN5, GAS2L3, SANBR, DCUN1D4, CIT, ADCY9, TNFAIP8, RALY, MSL2, ATR, NEMP1, RACGAP1, DNA2, RNF138, MTHFD1, UBQLN1, METTL15, JADE1, ADCY3, SPATS2L, TUBA1B, SRBD1, SCAPER, UBAP2, KLHL2, PLCG2, GKAP1, SMC1A, ECT2, WDR5, KIF24, SMG5, MCM10, SPC25, OTULINL, RAD51B, SLC38A10, MCU, CMC2, MICU1, PFKL, IQGAP3, ARHGEF11, FOXRED1, TUBGCP5, LCLAT1, FARS2, DERA, STARD9, LRRC20, KCNIP1, NETO2, PDS5A, RCC2, SYNE2, SETD3, EIF3B, COPG2, MRPS27, CGNL1, FIRRM, RASSF1, ANO6, BCOR, CEP57, LCORL, NACA, RSRC1, NSD3, FADS2, LIMK2, PRIMPOL, MACROH2A1, PSMD1, ASXL1, HDAC8, ANKRD26, PLXNC1, XRCC2, JPT2, ZFP36L1, ACER3, SLF2, SPICE1, CCDC150, EEFSEC, CEP57L1, DOT1L, MAD1L1, DCBLD2, PGP, BRCA2, APOC1, AFG2A, SRSF4, PRIM2, TENT4A, HEG1, TEAD1, TCF19, MND1, FADS1, SRSF10, CDC25C, E2F1, PSMD14, SUPT16H, EIPR1, TRIM37, DGCR8, HRH2, CDK5RAP2, CDC45, SPATS2, RAB27A, ELP6, KIF18B, ACTL6A, TCF12, DARS1, TOPBP1, PAK1, KMT5A, RFC3, TENM4, XPO5, ANKRD36B, DDHD1, ERC2, STIM1, MID1, ABHD3, TRAPPC9, CENPU, ACACA, GLMN, TACC3, KIF20B, TFDP1, CARHSP1, ANO10, ODF2, LETMD1, KLHDC4, PTBP2, ELOVL5, GEN1, HACD3, OXR1, USP12, LIMD1, CEP135, NUP85, UBE2G2, GALK2, ALG14, NIPA2, BAZ1B, EPM2A, DOCK10, VRK2, SLFN13, XRCC4, NUCKS1, TTC7A, LMO7, FAM111A, XRCC3, EIF2AK2, NUP50, CDC27, CTDSPL2, GPATCH2, HNRNPAB, TMCO4, LIN9, IDH2, PALB2, PLAGL1, PDE8A, SLC25A40, DGKH, KNL1, EXOC4, EXOG, WDHD1, C1GALT1, CEP295, TCF20, SUGP2, TMPO, POLH, CHAF1A, CASP2, THOP1, ATAD5, BCL2, D2HGDH, PIP5K1A, XXYLT1, KIRREL3, RABL6, VKORC1L1, TCOF1, RBM14-RBM4, CGAS, NVL, CLOCK, CDK19, TJAP1, GATAD2B, MGAT4A, NUDCD3, POLQ, MBNL3, R3HCC1L, GGA2, WDR4, NUP210, CSE1L, CCP110, RFC2, TMEM154, POLA2, GPR137C, DUT, ERC1, DCAF1, TMA16, PDS5B, CENPC, FANCA, CTPS1, YAF2, MCM5, NR6A1, UXS1, MCM8, NUP93, ARHGAP20, PIGU, NOP56, UBA2, CNTRL, COQ2, DNAJC3, NEXMIF, FN3KRP, CENPF, MED27, NEDD4, KIF22, ENOSF1, LNPK, USP13, PSMB9, TMEM255B, CLSPN, MAP3K13, PDSS1, MAT2A, SF3A2, PTPN2, ADAT1, PHACTR2, DEK, KPNA3, EED, PTPN9, INSIG2, MYH9, SMC1B, NUP54, UCK2, ZNF90, SLC20A2, GDAP1, NEDD4L, CAMK1D, SNRNP40, SLF1, SLFN11, KIF2C, CEP162, NCAPD3, AKAP7, ANAPC1, RDX, B3GLCT, HERC5, TAGAP, SLC20A1, CEP112, ACAP3, PKP4, SMARCC1, SNX8, MEI1, RNF4, LARGE1, ZDHHC13, EAF2, XRN2, NAP1L4, TP53, RBL1, SYCP2, PARN, CHEK2, ZNF66, IMPA2, RANBP9, AK2, PRPSAP1, RPN2, LETM1, CCDC171, THOC3, FANCM, KIF5B, SF3B3, PDCD11, VRK1, OTUD3, MAP3K20, TNPO2, CENPK, HAUS8, ASPM, MAP4K1, POLE2, HMGXB4, MSH3, SEPTIN10, MELK, ATP2A2, PTAR1, GATAD2A, PHLPP1, YEATS2, CDH23, LSM4, TPR, CAMK2D, DDX11, LNPEP, ZNF714, MRPL3, EFCAB11, IPO7, CPSF7, SUCLA2, CEP192, CEP85, SNX7, MAPDA, BRCA1, RUSC2, COA1, KPNB1, STAG1, NASP, SUZ12, TMEM245, TNPO3, NUSAP1, MROH1, CKAP5, HELLS, DNAJC1, USP37, FXYD5, C3orf70, HMGN2, ASF1B, CUL1, UHRF1, DPYD, MSH2, DIAPH3, PARP14, FANCL, CDCA2, UBE2D2, SMC5, PRKDC, ZCCHC8, ZNF367, RBBP5, FDPS, CYB5B, DYM, TAF15, NCAPH, OTUD7A, HAUS1, ZNF83, HNRNPH1, PCNT, PBRM1, CNOT1, DDX46, CEP43, HACE1, CCDC138, MAGI3, ATP2A3, S100PBP, FUS, TPM3, PNPLA8, MCPH1, KATNAL2, REXO1, GALNT10, FARP1, NNT, REV1, CCNF, GINS1, MKI67, MICAL3, AHI1, FANCD2, SSBP4, GMPS, SREBF2, QTGAL, SKP2, GBF1, PRIM1, ABCB10, SLC7A1, RFWD3, TBCD, ARHGEF9, CCDC14, MBOAT2, SIN3A, RMI1, SLC9D1, GMNN, PNKP, C2CD3, CHEK1, HIVEP3, L2HGDH, CMPK1, SLX4IP, DBF4B, ULK4, NSMCE2, DNM1L, DHX15, ZCCHC14, PARPBP, NFATC2IP, DNAJC9, HLTF, INVS

Column: NIHMS2099510-supplement-3.xlsx-DLAM_gene_sets-Unnamed_81
Genes (261): BIN1, GATAD1, YWHAH, HMOX1, CEBPD, RAC1, GIMAP1, ARID5A, MEPCE, SIPA1, CCND1, SRGAP2, RAB3IL1, BIN2, STING1, RASAL3, NABP1, GABARAPL1, H4C3, SLC2A3, CKB, CCL4L2, FRMD4A, SNX18, TAGAP, TMEM119, LAPTM5, MXD4, SAT2, CIRBP, IL3RA, KLF6, LPAR6, GAL3ST4, GSTM3, STK17A, ZFP36, NR4A2, HSPA8, FAM53C, GPX1, CSF2RA, SRSF3, ID2, SLC29A3, RSRC2, IL16, PRDM1, INTS6, DNAJB1, HSPA1A, H3-3B, TASL, FOSB, DDIT3, CCNL1, OLR1, STK4, NR4A1, RNASE6, HNRNPA0, AFF4, ATF4, ARHGAP22, CLK1, XBP1, TMIGD2, CDKN1A, HHEX, HNRNPA2B1, NFKBID, SF1, SERPINB9, CCL4L1, H2AC18, TBXAS1, JUND, TSC22D3, PCBP1, CLEC7A, DDX5, CORO1A, RNF166, TUBA1A, PMEPA1, ARF4, SPRY2, IGF1, CTSB, PDK4, AOAH, YME1L1, UBAC2, OTULINL, PPP1R15A, NINJ1, MCL1, C6orf62, SCAMP4, OLFML3, TRA2A, TSC22D2, EIF5, OSM, SPIDR, ZFP36L1, C5AR1, PTP4A1, KLF2, GPR183, GTF2B, VASH1, RHOB, H1-10, C12orf57, NMRK1, CITED2, HSPE1, P2RY13, PLK3, DDX3X, RGS19, YPEL2, DNAJB4, SSBP2, ADAP2, ARRB2, BRD2, SELPLG, OPRM1, NDE1, ARL4A, CD300A, SUCNR1, COQ7, PHACTR1, IFRD1, TXNIP, B3GNT5, PMAIP1, PTCH2, BLNK, SAT1, CCNH, PLD4, TRA2B, REEP4, EGR2, EPC1, TMEM107, TSPAN14, LMO4, GLUL, RASGEF1C, CSF3R, CSRNP1, BTG1, PIP4P1, PLD3, ARRDC3, FOS, INKA1, GNA15, HTRA1, ARHGAP25, DUSP1, RGS2, IDS, LAT2, PTGS1, STAT3, UBC, PTAFR, GATM, CSF1R, CHMP1B, ACY3, CCL3L1, PPP1R18, ZFAND5, TNFRSF1A, SUSD3, TM6SF1, IPCEF1, JDP2, MKNK1, CREM, MIDN, JUNB, SLC38A2, CCL3L3, DNAJB6, PNRC1, IFI30, TLE4, FSCN1, EIF4A2, SERTAD3, CYTH4, CH25H, TAL1, RGS1, PPP1R10, HSPH1, SRSF7, HSP90AA1, SLCO2B1, CNPY3, SPRY1, MORF4L2, TLR4, PRPF38B, GADD45B, HERPUD1, H1-0, EGR3, SLC31A2, ZFP36L2, BTG2, H4C5, DAZAP2, JUN, IL10RA, HAVCR2, RPL22L1, HSPA6, RIN2, EGR1, LYL1, ABI3, PLEKHO1, RGL2, ZNF503, CEBPB, OTUD1, LPAR5, ADORA3, HSPA1B, PPIG, RPN2, CD69, JOSD1, NFIC, ATF7IP2, GLIPR1, SLC16A3, IER2, VSIR, SPNS2, SGK1, FAM133B, ITM2C, HSPB1, HES1, NLRP3, SKIL, ABCG2, VAMP2, H2BC21, IER3, FGF20
